Paper: PMC12279101
Source: Rummagene, which extracts columns of genes from supplementary tables. Genes are given as human symbols even where the study used another organism, and not in the table's order.

Column: pgen.1011796.s017.xlsx-Fig_1A_and_S2A-Unnamed_1
Genes (9): SLC39A1, SLC39A10, SLC39A11, SLC39A12, SLC39A5, SLC39A6, SLC39A7, SLC39A8, SLC39A9

Column: pgen.1011796.s017.xlsx-Fig_S8B-Unnamed_2
Genes (8): SLC39A1, SLC39A10, SLC39A11, SLC39A12, SLC39A6, SLC39A7, SLC39A8, SLC39A9
